Paper: PMC11245994 (part 1 of 2)
Gene lists read by software from the paper's tables and supplementary files (Rummagene). Names were converted to human gene symbols, whatever the organism studied; row order is not kept.

Column: mmc1.docx-0-Receptors
Genes (9): OR2W1, OR5M3, OR7D4, OR8D1, HSP90AA1, TNF, OR1G1, OR1A1, SRC

Column: mmc1.docx-1-Olfactory_receptors
Genes (6): OR1A1, OR5M3, OR7D4, OR2W1, OR8D1, OR1G1

Column: mmc2.xls-Compound_targets-Unnamed_3
Genes (114): CA2, NPC1L1, ESR2, CYP1A2, CNR2, HPRT1, NQO2, ADORA3, PDE7A, ALDH1A1, CYP2A6, GABRA6, CA1, MAOA, SIRT2, GABRA2, GPBAR1, PREP, ALOX15, IMPDH2, MTNR1B, MPO, ADORA2A, CES2, HMOX1, SLC6A4, SHH, GSR, GABRA5, CYP11B1, CHRNB2, MPI, CHRM1, MIF, MCL1, NR3C1, TPO, SRD5A1, CHRM2, NOS2, ESR1, FAAH, HTR2A, GABRG2, F2, PARP10, MAOB, CDC25B, GABRB3, ADORA1, FUCA1, MTNR1A, CHRM5, UGT2B7, TRPA1, TRPV3, CTSB, TRPM8, ALOX12, NR1I3, CHRNA4, PTPRC, HSD11B1, PPARA, ACHE, CHRM3, HTR2B, HTR7, CYP19A1, NR4A1, CA4, PRSS1, ADH1B, SHBG, AR, ALOX5, P2RX7, ACE, GRM5, SLC6A2, CDC25A, HDAC8, HSPA1A, ADH1A, DAO, CA5A, GSK3B, CA12, SLC6A3, ADH7, SLC5A7, GABRA3, CTSK, CHRNA7, CTSL, DRD2, EPHX1, ADH4, PTK2B, CYP11B2, IDO1, SIGMAR1, PARP1, GABRA1, PGR, NR3C2, CA9, CHRM4, MGLL, ADH1C, DUSP3, CES1, CA3, PAOX

Column: mmc2.xls-Compound_targets-Unnamed_10
Genes (331): IKBKB, HDAC6, CA14, HTR3A, CA7, NOS2, PLIN1, TRPV1, PRKACA, CNR1, BCL2A1, ALOX5, PSEN2, PSENEN, AHR, CES2, SCD, EPHX2, FYN, ADRA1A, PDGFRB, MME, RPS6KA3, CA13, CCR1, HTR1B, CLK1, SOAT1, PDE5A, MAOA, PIK3CD, RARA, MMP2, CASP3, SERPINE1, CTSG, PIK3CA, MLNR, CHEK2, CHRNA7, CA9, P2RX7, MCL1, SLC6A3, DRD5, PIM3, ADORA2A, XDH, CTSL, NR2E3, CACNA1B, NOS1, PTGFR, HMGCR, PTGES, TYMS, FLT3, CTSK, SLC6A4, PDE4B, HDAC1, THRA, PTPN2, ALOX15, PTGS2, HTR1A, PDE4A, OPRM1, KDR, AKR1C3, PIM2, RET, CDK5, TLR9, GSK3A, PGR, ICAM1, CA6, HTR1D, S1PR2, RELA, PDE2A, MAPK8, DPP4, PTPN7, PIM1, GRM1, DPP8, GRM4, HDAC3, ADORA2B, IRAK4, MGLL, CHRM1, ACE, CYP17A1, HTR5A, PNMT, MIF, HRH4, CNR2, CDK1, MMP3, NTRK1, AR, SCN9A, MAOB, PTGIR, MAPK14, GRM5, CYP3A4, SIRT2, NR2F2, CHRM2, DUSP3, CHRNA4, PDE3A, GRIN2B, MTNR1A, CHRM4, APH1A, CDK4, HSP90AB1, NCSTN, HRH3, CYP2D6, ECE1, TGM2, ACHE, CYP19A1, ICMT, HSD17B3, CHRM5, MMP9, PRKCE, S1PR4, SIGMAR1, CDK2, CXCR2, CDC7, RAC1, PTPN1, PTK2, ELANE, ROCK1, NR3C2, CHRM3, PDE7A, PARP1, MAPK10, APP, HCRTR1, ROCK2, IMPDH2, CHRFAM7A, SIRT1, CCR4, MAPK9, PTPN22, SLC9A1, TNF, FLT4, LCK, APH1B, CYP2C9, RXRG, ALPL, PTGER2, CYP2C19, PLAT, ADRA2C, HTR2A, TUBB2B, PRKCB, RORA, PRKCG, KCNA5, APOBEC3A, MMP8, PLA2G1B, DRD4, PLA2G2A, TGFBR1, CYP11B2, PTGS1, CTSS, LTA4H, HTR4, PDE4D, LTB4R, CTSB, DPP9, OPRK1, BCHE, ATP4A, PSEN1, OPRL1, PTGDR, CA1, PLIN5, NR3C1, CSNK2A1, CA4, MLYCD, FDFT1, DHFR, PTGER4, SCN5A, FGFR1, RXRB, MTNR1B, RPS6KB1, HTR1F, DPP7, ADRA1D, ADRA2B, CA12, FFAR1, HSD11B2, CASR, AKR1B1, TAAR1, PRSS2, ADA, KIF11, DRD2, PPARG, MMP1, DYRK1A, STS, PRSS1, GPBAR1, CYP11B1, MAPKAPK2, S1PR5, CDK9, HRH1, GSK3B, HCAR2, PNP, FOLH1, MMP12, PRKCD, ANPEP, THRB, JAK2, APOBEC3G, PDE10A, RXRA, METAP2, SLC6A2, DNMT1, HSP90AA1, CASP9, CACNA1H, HTR6, TERT, PIK3CG, TYK2, HSD17B2, ESR1, KCNH2, CDC25B, CA5A, TSPO, LIPE, CES1, ADORA3, CLK4, DHODH, MAPK11, PTPRC, MAP2K1, SLC5A1, HDAC4, SRD5A2, JAK1, CYP1A2, HDAC8, HSD11B1, TBXA2R, GALR3, HTR7, SRC, PTAFR, NPY5R, SRD5A1, PDGFRA, ADRA2A, GRIA2, ADORA1, HRH2, S1PR3, KCNA3, CDC42, RIPK2, PTGER1, SMO, NR1H4, HTR1E, NPBWR1, TUBA1A, BRS3, HNF4A, CA2, CTDSP1, RARB, RARG, S1PR1, HTR2C, DRD1, CA5B, GRM2, FAAH, HSD17B1, PREP, ABCB1, VCAM1, NR1H3, NOS3, PLAU, ESR2, ABCG2, MDM2, HDAC2, OPRD1, GPR35, FDPS, DRD3, PIK3CB, GRIN1

Column: mmc2.xls-Compound_targets-Unnamed_16
Genes (37): TNF, SCN5A, GABRA5, MAP3K7, CALM2, HSP90AB1, CHRM2, ABL1, CHRM3, JUN, NPTXR, ADH1B, MAOB, ADH1A, ITGB3, ADRA1B, F2R, ADH1C, ACHE, FGFR4, LYZ, BCHE, GABRA6, ADRB2, SLC6A2, F3, SLC6A3, CHRM1, PRSS3, PDE3A, PTGS1, GABRA2, DPP4, PTGS2, GRIA2, GABRA3, GABRA1

Column: mmc2.xls-Compound_degrees-name; mmc2.xls-Compound_degrees-shared_name
Genes (399): GRM2, GRM1, GPR35, GRM4, ADA, PSEN1, PLIN1, SHBG, PIM1, PTK2, CA13, HMOX1, ADORA3, DNMT1, HSD11B1, BRS3, HTR1A, C2, CDK4, PRSS3, ADH1C, KCNA5, TAAR1, PDE4B, CHRM2, KIF11, SHH, NPY5R, CTSG, PSEN2, CSNK2A1, TGM2, RPS6KB1, HTR2B, MAP2K1, ADH7, HDAC2, ADORA2B, FGFR4, RPS6KA3, DRD2, NOS2, PDE4A, ADRA2B, ELANE, PDE7A, C9, MGLL, SLC6A2, ALOX5, MAPK9, CA7, CA14, KCNH2, ADRA1A, SLC6A3, CCR4, GRM5, ABCG2, SCN5A, CHEK2, SLC5A1, CTDSP1, HTR5A, RORA, PTAFR, ICMT, C6, RET, NOS3, ALOX12, DUSP3, MAPK14, CASR, MAOB, MMP3, MAPKAPK2, ADH1A, SIGMAR1, CTSK, PNP, ALDH1A1, CDC25B, ADRA1B, CA6, PIK3CA, NPTXR, ICAM1, HRH2, MLNR, BCHE, HRH3, OPRK1, HDAC6, KDR, HMGCR, ADRA2A, BCL2A1, LTA4H, APH1A, FFAR1, ATP4A, ADRB2, CTSL, ABCB1, CYP11B1, F3, LIPE, IKBKB, NR3C1, PTGFR, MAPK10, IRAK4, IDO1, PIK3CB, PTPN22, CYP2D6, APP, TUBB2B, NR4A1, TERT, C7, HTR3A, CA2, OPRL1, C12orf57, MMP12, PSENEN, CXCR2, PARP10, CTSB, MAPK8, DRD1, MDM2, GRIN1, S1PR1, FAAH, CA1, MIF, ALOX15, HDAC8, HCAR2, CYP19A1, FOLH1, HSPA1A, MME, RARB, CA4, TSPO, IMPDH2, JAK2, CHRNA7, HRH1, ADRA1D, HDAC4, LCK, CHRM4, MCL1, JUN, PRKCG, DHODH, SIRT1, NR1I3, PLIN5, CHRNB2, HTR2C, ESR1, CLK4, NCSTN, CNR2, HSD17B3, GALR3, AKR1C3, SMO, C3, GABRA2, HTR6, CACNA1B, CHRM5, HSD11B2, CDK9, PGR, HNF4A, GABRA5, AR, SLC9A1, PLAT, CYP3A4, CDK1, PRKACA, NOS1, CASP9, RXRG, SRD5A1, PDE10A, HSD17B2, CA9, PTGER1, TPO, TRPV3, HTR1D, CES1, HTR7, ROCK2, OPRD1, ANPEP, TYMS, NR2F2, PDE5A, CDC42, S1PR2, ESR2, DPP7, CYP11B2, DPP8, PREP, PRSS2, GSK3A, CDK5, PDGFRB, NR1H3, APOBEC3A, ITGB3, CYP2C9, CLK1, CDK2, METAP2, CCR1, DRD5, HSD17B1, FDPS, ACHE, HTR1B, CTSS, MMP1, CHRM1, STS, RAC1, PDE3A, PARP1, HTR1F, TUBA1A, FDFT1, CYP1A2, SIRT2, ROCK1, AKR1B1, ALPL, GPBAR1, TLR9, TGFBR1, GABRB3, MLYCD, MAOA, DRD3, MMP2, PDE4D, MAPK11, MAP3K7, NPBWR1, PTGIR, OPRM1, MTNR1B, GABRA3, HCRTR1, SERPINE1, HPRT1, NQO2, S1PR5, MPI, ABL1, PLAU, TNF, C5, ADORA2A, PIK3CD, ADRA2C, SRD5A2, PTPRC, ACE, AHR, PTGS2, CA3, SLC6A4, PRKCE, RELA, PRKCD, UGT2B7, F2R, S1PR4, CES2, CYP2C19, CHRFAM7A, HSP90AA1, CA5B, DYRK1A, GRIA2, TYK2, SRC, PTPN2, RARG, PRKCB, CALM2, GSR, APOBEC3G, HTR4, PTPN7, HDAC3, TRPA1, CDC25A, DAO, TBXA2R, GSK3B, GABRG2, VCAM1, PPARG, HTR1E, GRIN2B, DHFR, NR1H4, PTGER2, FGFR1, JAK1, FLT3, HTR2A, HSP90AB1, HRH4, PLA2G2A, PTGER4, THRB, DPP4, ADORA1, FYN, PIK3CG, ADH4, PPARA, SUPT20H, F2, PTGES, FUCA1, MMP8, CHRM3, HDAC1, CYP17A1, CYP2A6, EPHX2, SLC5A7, PNMT, CA12, PIM2, PIM3, CNR1, PDE2A, PAOX, RIPK2, PTGDR, CA5A, SCD, PLA2G1B, GABRA6, RXRA, SOAT1, DPP9, PDGFRA, TRPV1, SCN9A, CHRNA4, P2RX7, LYZ, S1PR3, LTB4R, NPC1L1, ECE1, CDC7, ADH1B, NTRK1, KCNA3, PTK2B, NR3C2, CASP3, PRSS1, MPO, PTPN1, MTNR1A, C4A, XDH, DRD4, RXRB, MMP9, EPHX1, THRA, FLT4, PTGS1, TRPM8, CACNA1H, RARA, NR2E3, GABRA1, APH1B

Column: mmc2.xls-Oxidant_stress_targets-Gene_Symbol
Genes (1871): POLR1C, ACE2, CYP46A1, KDR, TP53INP1, AKT1, SELENOS, MT-ATP6, HSPB1, PNPLA2, NEIL3, HSD17B4, EIF4G1, FECH, MMP14, VANGL1, CXCL1, MT1A, TREX1, CHRM2, SLPI, ACAD9, OSER1, HNRNPK, SMPD4, TFEB, MKI67, MT-ND4, LIPE, FLT1, GNRH1, PIK3CB, TGFA, CREB3, MT-ATP8, CHCHD2, DNAJB1, WFS1, MSR1, CPT1A, CYC1, MICAL1, MAPK10, TAT, POR, P4HB, TFAM, LTF, NQO1, ENDOV, TXNRD2, DYRK3, SERPINA1, NLRP12, NARS2, TREM2, MTFMT, CXCL10, GCLC, EIF2AK4, ME1, AFG3L2, ACOX1, HBB, TIMM22, SELP, CCL3, MUC1, DSP, LYRM4, TNNI3, PHYH, RAP1A, AS3MT, RIPK1, ROCK2, NOSIP, ATP5MK, FKBP4, MTO1, GAPDH, SHC1, DNAJC3, TEFM, MAP2, GRIA1, EDNRB, UCN, LANCL1, ATF6B, EIF4EBP1, DAPK1, CAMK2A, CTH, KRT8, PDPK1, IL1RAP, APOE, RUVBL2, MAP3K7, CYP21A2, DNAJB9, CCK, POLB, NDUFA9, CACNA1S, PENK, HSF2, CREB1, ISCU, MEF2A, FBXL4, CUL3, TERF2, SREBF1, PDE4A, KLF2, MAPK14, ADAM17, HSD11B2, SUOX, CFL1, FGF21, CD34, RCAN1, GBA1, CYP3A7, CAT, HSD11B1, BAD, IL17A, GPX2, NR3C1, CDH5, ALDH7A1, STAR, FTO, TPH1, PARP2, ATP2A2, ACAD8, SYK, COMT, ILK, GAD1, PRKD1, CALM3, TUBB3, CCS, VWF, NDUFA7, LRRK2, AIFM1, GSTM3, AKR1C1, YWHAZ, MRPL44, NME1, RPS6KA4, NTS, PTPN6, HPX, RPS6KA1, BLM, NAMPT, FDX1, SIRT1, MAPK3, HDAC1, IL2, FGF7, DRD4, BMP6, CHGA, NDUFB9, BNIP3, MTRFR, NDUFS5, NDUFB8, CFAP74, ADIPOR1, GPX1, CXCL8, COX15, TTR, EHHADH, PPP1R12A, SYP, TOR1A, MRPL3, QKI, PPBP, SCN4B, ACADL, PTEN, ALDH1A1, GSS, APEX1, MRPS14, PTGES, PIK3CA, CANX, ARRB1, CDK2, CRLS1, SLC23A2, LONP1, NDUFAF2, IL1B, GSTK1, POLGARF, FDX2, MSRA, CASK, NES, CLEC4A, NPC1, MRPS7, CALR, KLF4, TTPA, CPT1B, KITLG, SLC6A4, ETFB, ATG9B, PDIA2, POMC, JUN, PLA2G7, DDIT4, CFH, AHSP, TRPV4, MTOR, UCP3, NEIL2, GRIN2A, CPT2, OGFOD1, TMEM126B, HACL1, PGF, GRIN1, FANCD2, INS, ATG4B, HMGCL, SLC2A4, RETN, MRPS22, CASP9, SLC23A1, HTR1A, ERBB2, YY1, COG2, NTHL1, NCF2, LOX, TRPA1, AHR, CREB3L2, CASP2, PLK3, ABCC1, ADRB1, EPRS1, MT-ND1, GSK3B, UQCRC2, TGIF1, SLC25A20, EIF2S1, CCNA2, DUSP1, TMED4, ENG, CD47, XIAP, CPT1C, TH, IGF2BP2, AR, NTRK1, VARS2, LCAT, HMBS, CYP24A1, NDUFB10, COX6A1, MYD88, CNTF, TGFB1, STUB1, EARS2, PAK1, NDUFA8, DRD3, CALM1, EDF1, SMOX, FOS, PPIF, MRPS28, SLC3A1, CLCN2, MIF, TARS2, FXR1, GRM5, CLU, FAM120A, ICAM1, CCL4, DDX6, GRN, TRAF6, PRRC2C, ATP1A1, XPC, RB1, CAV1, HSPB2, IL1RN, SFTPB, TRIB3, NDUFV2, COX6C, NFKBIA, DHODH, ORAI1, ITPR1, SOX9, SFTPD, SMAD4, TUFM, TNF, BCL6, FAAH, SYNPO2, PRKRA, ATP5PO, GLP1R, FGFR1, CD46, CREBBP, PYCR2, ADCYAP1, PIK3C2A, ACHE, TSFM, GNAS, HERPUD1, MAP3K5, MT-ND5, KRIT1, DDRGK1, GADD45A, ROCK1, EPX, MAPK13, MAPK11, KLRK1, IL33, NOSTRIN, NOTCH1, PPARD, UCN2, NRF1, IKBKG, SELL, MAP2K1, EPAS1, FBXW11, NDUFS2, MDH1, ATF4, RAC1, BIRC5, LDLR, EME2, SLC8A1, BACH2, MCU, RBX1, ATF3, SLC19A3, CYP2C18, NDRG1, SLC11A2, ECI1, PSMC6, FNDC5, CYB5A, F2RL1, MKNK1, DNAH8, CNR2, FOXO1, GYS1, MLYCD, DNAJA1, MGST1, PLA2G4A, HSP90AA1, IFNG, CTSD, INSR, GADD45G, MT3, EDN1, OGG1, TUBA1B, RBCK1, RECQL, CUL1, JAK2, GPX5, TIMP1, JAK1, PSMA6, FPGT-TNNI3K, GCLM, GNAI1, BCL2L11, SGK1, THBS1, CXCL2, ESR1, LCN2, NUP98, CYP1A1, HBA1, SLC1A3, DLST, PLAU, MBTPS1, ALOX5, FOSL1, SLC25A26, TRPM4, TNFRSF1B, CXCR4, IL1R1, ACAA2, COL2A1, NOS2, VARS1, ANKRD2, PTX3, FURIN, DBH, NFU1, UGT1A4, HSPA1B, MTRR, PXDN, SLC12A2, GABPA, XRCC3, TRAF2, ADNP, ADIPOR2, ABL2, MFN2, TMEM161A, TTN, KPNB1, NSF, ATF6, LGALS3, CDK4, NPPA, MAP1LC3A, FTL, CDH13, ABL1, LCK, SZT2, COX10, AVP, CSN1S1, TBXA2R, GDF15, FMO2, NPPB, GJA4, KEAP1, LDHA, GNAQ, ANK2, PRKCD, AQP2, HSPA1L, PPARGC1B, ITGB3, APLN, SIK2, MSRB3, TRIM25, DBT, NBN, AHCYL1, AGTR1, DNAJB11, CEBPA, SLC6A6, CYP11A1, GLO1, NFKB2, TPH2, DDIT3, VCP, COQ2, LPO, DCN, CYP11B2, VHL, OMA1, NDUFS1, NDOR1, TNFSF10, ZFP36, ENO1, COA8, SCGB1A1, BCO2, CSTB, FLAD1, CARS2, TP63, PDLIM4, CYP7B1, JUND, TIMELESS, TUBB, TP53I3, MRPS25, TWF2, USP7, STAT3, CASQ2, FMO4, ALDH5A1, HDAC6, TRDN, BCL2A1, PLG, PRKCH, IL5, HIPK2, MAPK1, EP300, CSNK2A1, MAPK9, SERAC1, PPARA, TRMU, EPHA3, SMG1, JUNB, EZH2, LETM1, PRKAA2, MECP2, PRKCQ, SMARCA4, NDUFA5, CYP19A1, NPY, UBA52, PCSK9, KNG1, PTPN3, CYP2C8, KCNE2, RAC2, EGLN1, BACH1, IGF2BP3, MGST2, SNTA1, SESN2, YARS1, ACP1, ELAVL1, IL10, ABCC3, PF4, NUP153, AQP8, FASTKD2, HSPA1A, DNMT1, PUS1, CYB5R3, ATXN2, DSPP, IGF1R, AGK, MAPKAP1, ENC1, AKR1B1, YBX1, VCAM1, HMOX2, PLEC, SLC18A2, PSEN1, GSTA4, MMP7, OXT, MAPT, PNKP, SURF1, LBP, CCL20, SQOR, CD163, MBTPS2, FMR1, PDGFA, SLC17A5, PON1, PDHX, MAP2K6, SENP3, XBP1, PRDX3, PSMA7, FASN, VEGFC, UCP1, ACO1, YAP1, TFPI, WARS2, APOA1, NUDT15, CXCL16, FLNB, ABCC8, NR1H2, TGM2, PIGA, CD14, ECPAS, GFER, DUOX1, SRXN1, CHAT, NCF1, NLRX1, NCF4, GPX4, IL11, TOP2A, H2BC21, FKBP5, SNCA, OSGIN2, PDP1, FGF1, TAC1, S100A8, EGFR, TACR1, ME2, DDAH1, HK1, PML, HTRA2, SRF, ERMP1, HSPG2, PTPA, CREB3L1, RPTOR, GLRX2, MYC, OXTR, GSTM1, ATG4D, GLUD1, ETHE1, ATF2, ALDH9A1, MAPK7, SOAT1, CGAS, CACNA1C, RELB, UBE2D1, WT1, PTK2B, ADH4, TYRP1, ASL, CDK1, PEPD, PIN1, PRNP, BRCA1, PIK3CG, ALAD, ACSL1, ADORA2A, COX5B, C5AR1, SUCLA2, GPD1, TOP1, LIF, BGLAP, CDC42, SOD3, F2, UQCRQ, GJA1, OSGIN1, BMAL1, CHEK1, TG, BCL2L1, NGB, SLC4A1, ODC1, ACTN1, PECAM1, GH1, RAF1, IRS1, FOXO4, HTR2C, PRDX2, MAOB, CDKN1B, HSPA8, PRKAG2, SELENOT, PDK1, HPRT1, NOS3, SESN1, CYP2C9, CAMK2B, PLAUR, TRIM28, REST, ZC3H12A, MT-ND6, SYVN1, FOXC1, TPI1, CAMP, ALDH2, ENO2, IL6, UGT1A1, CAPN3, LOXL4, MPO, CRYAA, ACO2, GSTP1, ERN1, CD36, PRKD2, PLA2G3, PRKAB1, CAMK4, SELENOP, NFS1, ITGAM, ST3GAL4, KCNJ5, SIN3A, PSIP1, FMO5, ESR2, MYB, ALDH3A2, UGT1A3, DAO, PINK1, SLC7A1, SERPINF1, MT-ND2, MAP2K7, HDAC9, E2F1, MMUT, BMP4, MET, PRKG1, MSH2, MB, ATP1A2, IL2RB, DNM2, UFL1, SIRT3, H6PD, CRHR1, MIPEP, LIPC, FXN, STK11, PC, GPR132, MAPK12, HRH1, SCO1, TXN2, PLIN5, RUNX2, PRORP, IDH2, SCARA3, GATB, BECN1, NDUFS4, PRXL2A, IGF1, SLC25A3, HGF, PDLIM1, TSC2, NOX5, CYP2J2, ECSIT, DRD1, IAPP, AAAS, ZFAND1, NOA1, TRIT1, CASP7, FOXRED1, SLC25A27, TERT, APP, TNNI3K, SPR, PRRT2, ARG1, PRMT1, PTS, AGPS, TARDBP, NUCLEOLIN, NEIL1, APAF1, APOA2, TYMP, GSTA3, PREP, GSTA1, PCCB, GATC, CHAC1, LGALS1, PPP3CA, BTRC, AOC3, FPR1, GRB2, PPP1R15A, GFAP, LPA, CTSB, CCNB1, GNB3, CYP1A2, LMNB1, LBR, GLS2, EIF2AK1, PVALB, HCRT, PSMB5, CYBA, GPX3, HRH2, SMPD3, PABPC1, UBE2D3, RNASEL, PAOX, PSMD1, LMNA, TIGAR, BCKDHB, PHGDH, FLNA, BDKRB2, TLR9, LAMP2, CALCA, SLC25A1, SLC18A3, TNFRSF10B, KCNJ11, IKBKB, S100B, F8, HYOU1, CRH, PON2, XRCC6, NR1H3, MPV17, PNOC, IL4, IGFBP1, F3, PTPN2, CCN2, SDHAF1, PRDX5, HDAC3, SMPD1, CYBB, POLRMT, ADH7, H4C16, APOD, ABCC2, ERCC5, MAPK8, IRF1, COX7B, CAPN2, ARG2, HSD17B6, MAP3K15, GUCY1A1, PTAFR, PMAIP1, ABCD1, MAX, RARA, MAVS, UTRN, DIABLO, MYH6, GFM1, MMP2, NFAT5, GLA, CD63, SCN2A, CASP4, NFE2L2, FOSB, ERCC1, MAP3K4, BCAP31, CNR1, DNAJB6, HABP4, FTH1, PPP1R15B, OTC, ATF1, BLVRB, NOX3, NDUFA1, PPP1CB, YWHAE, MMP9, ADM, HBEGF, ELN, ALKBH2, HTT, CYP2B6, ETS1, FH, ANXA5, ERCC6, SLC16A1, DAXX, AKAP9, DNM3, DHX9, SERPINA4, COXFA4, PFKFB3, RPS27A, NAGLU, CDC37, TRPC3, CYP2C19, PI3, EEF1A1, EGF, STK4, NNT, EIF2B5, URM1, MMP8, CYP1B1, BMP2, RNASE3, PRDX6, HMGCR, RPL11, CCL11, CAMK1, TEK, MAFG, ITIH4, TRIM21, MDM2, COX8A, HSPB6, COX7C, FBXW7, ALOX15, LEPR, POU2F1, CRAT, TPO, TP73, HLA-B, CTNNB1, HADH, LRP2, NPR1, ARRB2, FUS, FGFR2, FYN, CASP1, PTH, ADCYAP1R1, MT-CO3, GPX8, IFNB1, TNNT2, VCL, PDE5A, ATXN3, PPA1, ARNT, MAPKAPK3, UCHL1, PTGS1, PPARGC1A, RPS3, ATOX1, SLC6A2, PDE2A, HSPA13, IL1A, UBAP2L, TGFB2, MT2A, HSD17B10, IL15, EZR, CACNA1A, TNFSF11, GLS, DECR1, HBA2, SMAD3, AOC1, MAP3K20, SRC, ADH1A, H2AX, BCHE, ACAT1, GPT, LIMA1, MTARC1, ANG, F5, SERPINE1, HIF1A, IFNA1, ALDH3B1, AQP1, CTSG, NCOA1, C19orf12, TIA1, CYP20A1, CYP4F8, TIPE1, CXCL12, CXCR2, MME, NDUFAF3, LYN, NOD2, PPP1CC, APEH, SREBF2, NTF3, BLVRA, SLC4A11, UQCRFS1, WDR26, PANK2, FOXO3, NKX2-1, PLCG2, NDUFV1, GSR, MSRB1, RELA, GCHFR, PCNA, UBE2I, CAPN1, RPA1, OPRM1, NDUFAF5, PXN, MRPS23, ITGB2, PDIA4, UGT1A6, FANCA, SKP1, NOTCH3, KCNQ1, BANF1, MIEF2, PQBP1, NDUFV3, RPS6KB1, ANXA2, SLC25A4, PGD, CSDE1, F9, ACSL3, HSPA6, CYP27B1, SIRT4, IRS2, MRPS2, TXNIP, REN, EIF2AK2, TRMT5, NR4A1, VASP, DRD2, PRL, ATP13A2, SERPINC1, RPS6, DDAH2, ENDOG, PRKG2, CYP2E1, PLCG1, PARK7, SOCS3, EIF2B4, TIMP2, PNPLA8, CBS, NDUFC2, ADCY10, YWHAQ, GCG, KRT5, ACTB, PDHA1, EIF2AK3, NR4A2, GJB2, HBG1, BRAF, KDM1A, AHCY, MBL2, SIRT2, KL, IREB2, GPX6, MAP2K4, ACAD11, PPM1D, HSP90AB1, DHFR, CHEK2, PCCA, UBB, PNKD, CALM2, ALDH3A1, PAK2, OGDH, RPE65, PRKAA1, TIAL1, P2RX7, NGFR, DHCR24, MAP4K4, MAP1LC3B, DYNLL1, TNC, MMP3, HBG2, ACOT8, DERL1, SOD2, SPP1, FANCI, HSPE1, ADAMTS13, GPX7, HSF1, SLC3A2, ATP5F1E, GSTA5, KCNN4, ALDOA, CYB5B, PPOX, NCAM1, TGFB3, PTPN11, DNAJC10, TFAP2A, ERO1B, TMEM70, SLC2A1, MAPKAPK2, BACE1, PPP1CA, SETD2, THBD, HFE, FANCC, RYR2, CIRBP, TFRC, CCL2, SGCB, NUDT1, VDAC1, BDNF, SPG7, PHB1, TSPO, ALOX12, SERP1, CHI3L1, LRP1, MC1R, USP9X, NUBPL, CANT1, MAFF, TRPM2, ABCD3, CDC25C, CDKN2A, EGLN2, PTGES3, GSTM5, MICA, SDHAF2, ACADS, GLUL, DSG2, ACADVL, MUC5AC, SUMO4, TBP, BCKDHA, MOV10, UBQLN1, TLR2, PRKACA, PKD1, OXA1L, EGR1, CALB1, IDO1, CRHR2, NOS1AP, ADH1C, STK39, NDUFA11, PTCD3, RPS6KA3, ABCC6, RET, HSPA14, ERCC2, PPIA, CYP2D6, NOX1, G6PD, FDXR, ACOX2, NAT1, NGF, AGER, GSTM4, SELENOK, MAP3K1, CHCHD10, HMGB1, GSTT2, PON3, NDUFA10, G3BP2, FN1, IL12B, PTPRU, NFE2L1, MYLK, RHOA, CSF1, PSMC4, PLK1, COX4I1, COX6A2, DVL2, IL13, GAD2, SOD1, BRCA2, PDGFB, MT-ND3, NR3C2, BCL2, NDUFS6, ATP2B4, PRKACG, TGFBR2, SLC6A3, DDX1, GFM2, ITGB4, CISD1, CHRNA4, ADNP2, PIK3R1, PTGS2, SETX, NPPC, ASS1, CYP2A6, TXN, ITGAL, IL2RA, CYP2U1, VEGFA, TPT1, NAPRT, TP53, VDR, PPIG, BCS1L, CERKL, UQCC3, ADIPOQ, GJA5, SLC22A5, NOS1, KCNE1, CSF2, C1QBP, ELK1, PNPT1, RANBP2, DLG4, ADCY5, OXR1, YWHAG, TAMM41, KHSRP, UQCRC1, CDKN1A, RXRA, SLC1A2, ATP5F1B, MAP2K3, TLR4, NDUFAB1, EPHX2, NUP88, EIF2B3, B2M, CYGB, PTGIS, HDAC2, GSTZ1, BBC3, DST, NDUFA6, PDGFRB, PRKCA, PDX1, MFN1, PKP2, MSRB2, SORD, CASP8, NPM1, PCBP1, CFLAR, CCAR2, SCP2, P2RY2, ADH5, SLC12A1, NTRK2, CYP17A1, VIM, FGF2, REL, TAOK3, TRPC1, XRCC5, NOD1, ETV5, AKR1C3, BAX, IDH1, FABP1, SIGMAR1, HSPA5, ALPP, SPATS2L, NAT2, FLG, BRF2, CFTR, DHDH, RPS6KA5, BMPR2, SDHB, DDX3X, IL3, NRP1, CDK5, RRM2B, STK24, MAP2K2, TPR, S100A9, HADHA, EIF4E, CGB5, PSEN2, TGFBR1, ECHS1, ABCG2, HIPK1, TACO1, NDUFS3, SLC25A10, GGT1, SDHA, EPHX1, IGF2, CYCS, STK25, APTX, PAGE4, YTHDF3, HSPA12A, SUMO1, KCNJ2, LACC1, GP1BA, ABHD12, TACR3, SIRPA, ADA, NR1H4, ETFDH, PARG, IRAK1, BAG6, ELAC2, KCNH2, OXSR1, TAFAZZIN, ECHDC1, MMP13, NUDT5, ABCB1, HSPD1, UGT1A10, TRPV1, ALKBH1, SLC1A1, MTR, GRIN2B, MYCN, G3BP1, CDK6, TET1, CYP4F2, PDK4, PPARG, SCARB1, WARS1, RPL10, COQ9, SMPD2, ERCC8, ACE, ATM, ECE1, QRSL1, ALB, TNFRSF1A, ADH1B, VNN1, TPM1, GCDH, MBP, HAO1, TRPC6, NQO2, F7, APOH, EPO, TALDO1, MAF, MAPKAPK5, FTMT, GPI, SQSTM1, PRKCG, COX5A, MDM4, CD40, CXCR3, AKR1C2, SCD, CAMK2G, ADRB3, SMAD2, QRICH1, C2orf69, TYR, GAL, AIFM2, MAPK8IP1, GUCY1A2, IMMT, HSPB8, OPA1, MEF2C, CRP, MRPL12, ACACB, GDNF, CYP11B1, RAD50, ATXN2L, PLA2G2A, LONP2, ANXA1, NDUFB11, SLC25A14, MRE11, PIEZO1, MANF, CCND1, FMO3, NKX2-5, CD40LG, SCO2, TKT, FASLG, AMACR, KAT2B, UQCRB, THPO, VKORC1L1, TJP1, HMOX1, ACTG1, XRCC1, DLD, CASP3, NDUFA2, CYP51A1, CDH1, ELANE, ATP7A, RBBP4, PRDX4, POLG, EDNRA, SCN4A, GUSB, HTRA1, COL4A1, PPP5C, SDHC, PEX5, CYP3A4, ERO1A, HNRNPA1, SIRT6, MDH2, GP6, DES, BMI1, VIP, YTHDF2, YARS2, AGTR2, KRT18, PLAT, IMPDH2, SELENON, CYP3A5, CPOX, WRN, CD44, HUWE1, CAPRIN1, ACTA1, SLC27A2, MTHFR, LIAS, ATP5F1A, DUSP6, NR1I2, PRKCZ, PLA2G6, AGAP3, STIP1, SCN5A, ATG7, NR2C2, MTF1, GATA4, CYP4A11, CYP4V2, ATP1A3, NDUFAF4, NDUFAF1, KMT2B, UTS2, MMP1, DLAT, SP1, GLRX, NDUFB7, BHMT, MYBPC3, ATR, CSK, LPL, CAMK2D, AMBP, MCL1, FOXL2, ARL6IP5, FOXM1, FMO1, CHCHD4, CD4, CPS1, GSTO1, PKM, CETP, DCD, NUPR1, FARS2, ITGA4, NDUFA13, XPO1, TRMT10C, HADHB, BDH2, PTK2, DNM1L, SLC7A11, SHH, CHUK, HSP90B1, HRAS, CS, MAOA, NDUFS7, MAFK, ACAA1, ATG5, PRKN, AKT2, TRAF3, CSF3, MRPS16, SLC40A1, MICB, CD80, ETFA, MITF, YTHDF1, AGRN, KLK3, XDH, ACADM, A2M, PRKDC, PDYN, S100A1, SFXN4, UCP2, TBC1D24, PRKCE, SULT1A3, RYR1, PRKCB, MRPS34, CYP27A1, ACTC1, CLN3, TOP2B, CD79A, AARS2, EEF2, GZMB, GCH1, S1PR1, ANGPT2, SERPINA6, TAB2, DYRK1A, EIF2B1, ADPRS, TF, HTR3A, IL18, GAST, RPA2, PDIA3, MICOS13, ACADSB, IL1RAPL2, HNF4A, ATP2A3, AGT, ITGB1, NOX4, SELE, DPP4, NLRP3, MT-CO1, SST, OLR1, DUSP19, APOB, TUG1, GSTM2, STAT1, CRYAB, MUTYH, UGT1A9, LOXL2, LTA, RAD51, DUOX2, SDHD, BAK1, WNK1, COX6B1, UCN3, HAX1, CHKA, TRAP1, BID, C9orf72, SFPQ, GCK, BAG3, TXNRD1, NDUFS8, FCER2, ACACA, CSNK2B, PDE4B, CDKN3, GSTA2, CAV3, HSPA4, TNFRSF11B, PGR, UBC, OPRD1, HAMP, ABCA1, CEBPB, NUP62, HSPA2, TIMMDC1, CD55, SLC5A7, ADD1, CREB3L3, RHOD, PRODH, MT-CO2, GSTT1, NFKB1, TLR3, RORA, TMPO, QDPR, PRDX1, ANGPT1, HSPH1, PTPN1, HP, SMUG1, COL1A1, DMD, PAH, FOXP2, KCNMA1, IGF2BP1, PYCR1, NDUFA12, GRP, ATP5PF, NONO, GAREM2, BTD, GTPBP3, ITGA2, HTR2A, GUCY1B1, GADD45B, LEP, SLC25A5, SERPINB5, SNAP25, AKR1A1, GHRL, USP10, SERPINH1, CCL5, PARP1, AOX1, ACAD10, CYP7A1, KRAS, CP, SLC9A1, RBM4, NOL3, MT-CYB, FAS, GSTO2, HSPA9, F10, MYH7, CASP6, ADRB2
